Source: Rummagene, which extracts columns of genes from supplementary tables. Genes are given as human symbols even where the study used another organism, and not in the table's order.

Genes (20): APOC1, APOE, BCAM, CD74, CLPTM1, CLU, DEF6, DOCK2, HMOX1, IRF5, ITGAL, MS4A6A, PARVG, PICALM, PTPRC, SLC7A7, SPI1, STEAP3, TREM2, TYROBP
Column: btz365.nxml--Genes
Caption: them using our ranking schema. The top 20 ranked genes can be seen in **Table 2**  Top 20 ranked genes along with their associated driver score and minimum P-value from IGAP (Lambert et al., 2013) and Jansen (Jansen et al., 2019) GWAS datasetsAPOC1APOEBCAMCD74TREM2CLPTM1DEF6SLC7A7DOCK2SPI1STEAP3PICALMHMOX1CLUMS4A6AIRF5TYROBPPARVGITGALPTPRC

Paper: PMC6612835
